Paper: PMC12728752
Gene lists read by software from the paper's tables and supplementary files (Rummagene). Names were converted to human gene symbols, whatever the organism studied; row order is not kept.

Column: im5c00045_si_001.pdf-13-Unnamed_3
Genes (11): BBS9 NR4A1 C7 PSMD1 C4A C2 PLAC8 POLR3H C5 C6 C3

Column: im5c00045_si_001.pdf-13-Unnamed_4
Genes (9): NR4A1 PLAC8 C3 C4A BBS9 C5 C7 C6 PSMD1
